Paper: PMC6712721
Gene lists read by software from the paper's tables and supplementary files (Rummagene). Names were converted to human gene symbols, whatever the organism studied; row order is not kept.

Column: 12882_2019_1512_MOESM6_ESM.xlsx-735_predict_targets-genesymbol
Caption: Hsa-miR-3**6**  Results for GO annotation and KEGG pathway enrichment analysis for predicted target genes of miR-3607-3p. (XLSX 215 kb)
Genes (727): ABAT ABCC5 ABHD5 ABL2 ACTL7B ACTR1A ADAM11 ADAM12 ADAMTS5 ADCY3 ADRA2A AEBP2 AFAP1L2 AFF3 AGO4 AGPAT5 AHCY AK3 AKAP5 ALG9 ALKBH5 AMER1 AMPH ANK3 ANKRD28 ANKRD50 ANKRD52 ANO4 AP3D1 AP3M1 AQP11 ARHGAP24 ARHGEF10 ARHGEF3 ARID1A ARID4A ARID4B ARK2C ARSJ ASAP1 ATAD2B ATG5 ATG7 ATMIN ATP11A ATP8B1 ATRNL1 ATXN7L1 AVEN B3GAT1 B3GNT5 BACH2 BASP1 BAZ1A BBS5 BCKDHB BCL11A BCL11B BCL2L15 BCOR BEND3 BICRAL BMPR2 BNC2 BOD1L1 BRINP3 BRWD3 BSDC1 BSN BTF3L4 C10orf105 C11orf58 C1GALT1 C1orf21 C2orf68 C5orf24 C6orf89 CACNA2D2 CALB2 CALML4 CALU CARF CBL CBX1 CCDC120 CCDC6 CCNT2 CD2AP CD47 CDC7 CDH11 CDH13 CDH2 CEBPD CECR2 CELF3 CELSR3 CEP41 CEP44 CEP85L CFAP44 CHD5 CHD7 CHD9 CHFR CHN1 CHST15 CILK1 CKAP4 CLCC1 CLDN10 CLIP3 CLMB CLMN CNN3 COG2 COG5 COL4A3 COPS2 CORO2A COTL1 CPEB2 CPEB3 CPEB4 CREBZF CRKL CSMD3 CSNK1G1 CSRNP3 CTHRC1 CTNND2 CTPS1 CTTNBP2NL CUL3 CUL5 CUX1 DAGLA DBF4 DCAF6 DCC DCTN5 DDIT4 DENND11 DENND5B DESI2 DGKG DGKZ DHX15 DKK2 DLG2 DLX5 DNAJC16 DNMT3A DOLPP1 DPP8 DPY19L3 DPYSL2 DSC2 DSC3 DSEL DYNLT5 E2F4 EDA EDC3 EDEM3 EDNRA EFHC1 EFNA3 EFR3A EGR3 EIF4E EIF4G2 ELAPOR2 ELAVL2 EML4 EN2 ENDOD1 EPB41L4B EPB41L5 EPHA3 EPHB2 EPM2AIP1 EREG ERICH3 ERLIN1 ERO1A ERRFI1 ESCO1 EVI5 EZR FAM124A FAM43A FBRS FBRSL1 FBXL20 FBXO34 FBXW2 FCRL4 FGF5 FGF9 FHIP2A FHL1 FLT3LG FLVCR1 FMNL2 FNDC3B FOXA1 FOXF2 FOXJ3 FOXK1 FOXK2 FOXN3 FOXO1 FOXO3 FOXP4 FRG1 FSTL4 FUT9 FXR1 FZD3 GABPB1 GABRA1 GALNT3 GALNT6 GARRE1 GAS6 GDF6 GDNF GIGYF1 GJB1 GK GLI2 GLUL GMFB GNA12 GNAI2 GNG12 GNL1 GOSR2 GPATCH2L GPBP1L1 GPD1L GRAMD4 GRIA2 GRIP2 GRK3 GRM3 GXYLT1 GZF1 H1-0 HDGFL3 HDHD2 HERC3 HEXIM1 HIPK1 HNRNPA3 HNRNPC HOMER1 HOXA11 HSPB8 HTR1F HUNK IDH1 IER5 IGDCC4 IGF2R IGSF9 ILDR2 ILF3 INO80D INTS13 INTS2 INTS6 IPO7 IQCJ IQSEC2 IRAG1 IRS2 ITGB3 ITGB8 JAG2 JDP2 KANSL1 KAT7 KATNBL1 KCNA6 KCNK10 KCTD10 KCTD7 KDM3A KDM6B KHNYN KIAA0040 KIAA1217 KIF1B KLF12 KLF3 KLF8 KLLN KLRG1 KMT2A KXD1 LANCL2 LATS1 LCOR LCORL LDLRAP1 LGSN LIMCH1 LIN28B LIN7C LMAN1 LMBR1 LMLN LPGAT1 LRIG1 LRP8 LRRC32 LRRC55 LRRC58 LRRTM1 LYST LYZ MAF MAGI2 MAP1B MAP2K4 MAP3K1 MAP3K2 MARCHF4 MARCHF6 MARK1 MARK3 MAST3 MCL1 MDGA1 MDGA2 MECP2 MED13 METTL4 MEX3D MFSD11 MFSD6 MGMT MICAL3 MICU3 MID1 MIDEAS MIDN MIER1 MIER3 MIGA1 MINPP1 MLXIP MMD MNT MOB4 MOSPD1 MPZL1 MRE11 MREG MRPS25 MRTFB MSANTD3-TMEFF1 MYBL2 MYCL MYH9 MYL12A MYO5A MYOZ3 MZT1 N4BP1 N4BP2 NAA15 NAA25 NAGPA NALF1 NALF2 NAV1 NBR1 NCOA3 NCOR1 NCOR2 NDC1 NDRG3 NECAB1 NEDD4 NEO1 NETO1 NEURL1B NEXMIF NF1 NFAT5 NFATC3 NFATC4 NFX1 NID1 NIPBL NKTR NKX2-2 NLGN3 NMT2 NOD2 NOL4L NOTCH1 NOVA1 NPAT NPNT NPY1R NR2F2 NR3C1 NR3C2 NR6A1 NRG1 NRG2 NRIP1 NRP1 NUAK1 NUDT11 NUFIP2 NWD1 NWD2 OAZ2 OLA1 ONECUT2 ORC4 OSR1 OVOL2 P2RY10 PABPC4L PAFAH1B1 PALM2AKAP2 PARVA PBRM1 PBX1 PCDH10 PCDH20 PCGF3 PCGF6 PCNX1 PCSK1 PDE3A PDE4D PDE5A PDE7A PDIA4 PDZD2 PDZD7 PEG10 PEG3 PELI1 PELI2 PFN2 PGP PHC3 PHETA1 PHF12 PI4K2B PIK3R1 PIK3R2 PIM2 PIP5KL1 PIRT PITX1 PJA2 PLAG1 PLAGL2 PLCB3 PLEKHA7 PLS3 PLXNA2 PLXNC1 POU2F1 PPARGC1A PPFIA1 PPFIA2 PPFIBP1 PPID PPM1E PPP1R12A PPP1R18 PPP2R5E PPP3CA PPTC7 PRELP PREPL PRKCB PRPF40A PRRC2C PRRT2 PSMB2 PSMD9 PSTPIP2 PTAR1 PTBP3 PTPN20 PTPN21 PTPRD PURB QKI RAB14 RAB7A RABL6 RAI14 RALGPS2 RANBP9 RAP2B RAPH1 RASAL2 RASSF8 RBM12 RBSN RCOR1 RDH10 RELL1 REV1 RFFL RGL1 RHOBTB1 RIC8B RIPOR1 RND3 RNF170 RNF2 RNF44 RNMT RPE65 RRM2B RRN3 RTN4R SAMTOR SAR1B SARM1 SBF1 SCAI SCN1A SCN1B SCN2A SCN3A SCN9A SCNM1 SCYL3 SDCBP SEC24A SEC24D SEC62 SEL1L3 SENP5 SEPTIN7 SERTAD2 SETD1B SETD9 SEZ6L SGCB SGIP1 SH2B3 SH3PXD2A SHANK3 SHOC2 SIRAL1 SIRT1 SIRT5 SLC22A23 SLC25A22 SLC25A26 SLC25A53 SLC29A2 SLC2A12 SLC30A4 SLC30A7 SLC30A8 SLC30A9 SLC36A1 SLC38A1 SLC38A2 SLC39A14 SLC41A1 SLC44A3 SLC4A4 SLC4A7 SLC60A2 SLC6A6 SLC71A1 SLC71A2 SLC7A11 SLC9A4 SLIT1 SMARCD2 SNCA SNX18 SNX27 SNX6 SOAT1 SOBP SOS1 SOSTDC1 SPAST SPRED3 SPRY3 SRGAP1 SS18 SSH2 SSX2IP ST13 ST8SIA4 STIM2 STK35 STK4 STX2 STYX SV2B SYNJ2 SYT2 TAB3 TAF12 TAF4B TAFA5 TANK TAOK3 TAP2 TBL1X TCF7 TEAD1 TENM1 TENT5A TET3 TFB1M TIAM1 TIMP3 TLCD3B TM4SF1 TMEFF1 TMEM108 TMEM121 TMEM161B TMEM184A TMEM245 TMEM248 TMEM41A TMEM86A TMEM94 TMX3 TNFAIP8L2-SCNM1 TNKS TNRC6A TNRC6C TNXB TOMM40 TOMM70 TOP1 TOX TRA2B TRAPPC3 TRAPPC8 TRIM71 TRIQK TRPM7 TSLP TTLL3 TTYH3 TUT4 TWF1 TXLNG UBE2D1 UBE2J1 UBE2V2 UBN1 UBN2 UBR5 UBXN2B UCP3 ULK2 UNC5C UNC5D UNKL UPP2 USP15 USP46 UTP14C VAMP3 VANGL1 VAV3 VPS54 VSTM4 WDR5 WDR82 WFS1 WIPF3 WNK3 WNT7B XPNPEP2 XPO7 YIPF6 YOD1 YTHDF2 YWHAG ZBTB44 ZBTB7B ZC3H12C ZDHHC15 ZDHHC17 ZDHHC20 ZEB2 ZFP36L1 ZHX1 ZKSCAN8 ZMYND11 ZMYND8 ZNF148 ZNF200 ZNF281 ZNF382 ZNF395 ZNF445 ZNF507 ZNF516 ZNF618 ZNF652 ZNF654 ZNF684 ZNF697 ZNF704 ZNF706 ZNF711 ZNF770 ZNRF1 ZPBP2

Column: 12882_2019_1512_MOESM9_ESM.docx-1-Gene
Caption: used for validation study. Patient inclusion and exclusion criteria were listed in Additional file **9**  Table S1. Patient inclusion and exclusion criteria. Table S2. Primers used for qRT-PCR validation. Table S3. Common dysregulated miRNAs among all CKD biopsy samples. (DOCX 44 kb)
Genes (67): ABL2 ADCY3 BPNT2 CBL CCND1 CRKL DCC DPYSL2 EFNA3 EIF4B EIF4E EPHA3 EPHB2 EREG EZR FGF5 FGF9 GLUL GNA12 GNAI2 GNG12 GRIA2 GRK3 GRM3 HOMER1 INPPL1 IRAK3 ITGB3 ITGB8 MAP2K4 MAP3K1 MYH9 MYL12A NFATC3 NFATC4 NRG1 NRG2 NRP1 PFKFB3 PFN2 PIK3R1 PIK3R2 PIP4K2B PLCB3 PLXNA2 PLXNC1 PPP1R12A PPP2R2C PPP3CA PRKCB RRAGC SCN5A SH2B2 SHANK3 SLC38A1 SLC38A2 SLIT1 SOS1 SRGAP1 SSH2 TCF7 TFRC TIAM1 ULK2 UNC5C UNC5D VAV3

Column: 12882_2019_1512_MOESM7_ESM.xlsx-309_predict_targets-genesymbol
Caption: Hsa-miR-360**7**  Results for GO annotation and KEGG pathway enrichment analysis for predicted target genes of miR-4709-3p. (XLSX 111 kb)
Genes (306): AAK1 ACVR1B ADAM12 ADAP2 ADGRB1 AEBP2 AFF3 AFG3L2 AGK AGPS AHCTF1 AKT1 ALDH1A2 AMOTL2 ANK2 ANK3 ANKRD13B ANTXR2 AP3M1 ARHGEF4 ARID3B ARIH2 ARRDC3 ATG7 ATP6V1C2 ATXN10 BACE1 BAGE3 BAGE4 BAGE5 BAZ2A BCAT1 BCL11A BCLAF1 BPNT2 BPTF BTBD9 C1QB C2orf69 C3orf70 C5orf63 CALM3 CAMK2D CBX1 CCDC30 CCND1 CCND2 CD244 CDC27 CDK12 CDKAL1 CELF1 CELSR2 CEP350 CFAP44 CGGBP1 CHD3 CHODL CLASP2 CLEC3A CLIP3 CNBP CNNM1 CNTFR COX18 CPEB1 CPT1A CR2 CREB1 CREBL2 CSTF3 CTDSP2 CYP3A5 CYYR1 DCX DDHD1 DDIT4L DEDD DHX15 DICER1 DLEU7 DLG3 DNAJC16 DNAJC21 DNAJC9 DNMT1 DSE DTX1 EDA EIF4B EIF4E EIF5 ELAPOR1 ELAVL1 ELAVL2 ELOVL7 EML4 ENAH ENC1 EPHA8 EPHB3 ERLIN1 FAM120A FAM199X FBXO11 FBXO21 FBXW11 FECH FGF9 GFPT2 GGACT GOLGA1 GPCPD1 GREM1 GRK3 HERPUD2 HIPK2 HNRNPA2B1 HNRNPF HS3ST4 HTR2C HUWE1 IDH2 INPPL1 IRAK3 JOSD1 KIAA0232 KIAA1549L KL KLRG1 KPNA4 LARGE1 LMLN LRATD2 LRRTM3 LSAMP MAMDC2 MAP3K1 MATR3 MAVS MCTP2 MEIS1 MIA2 MLEC MRPS25 MTCL2 MTDH MTMR12 MTR MYO16 NCKIPSD NCOA1 NCR3 NDST3 NEGR1 NEIL3 NFAT5 NIP7 NLN NOVA1 NRXN1 NTM NUFIP2 NWD2 NXPE3 OLFM3 OR51E1 PAK2 PALM2AKAP2 PARVA PATJ PDAP1 PDCD6IP PDE1A PDE2A PDK3 PFKFB3 PHACTR1 PHF14 PIGK PIK3R1 PIP4K2B PLAA PLAGL2 PLCB3 PLPP6 PNMA3 PNMA6A POLH POLQ POU2F2 PPARA PPP1R3A PPP2R2C PRCD PTBP2 PTEN PTPN3 QKI RAB11FIP2 RAB14 RAB2A RAB5C RAP2B RASL11B RBAK RBFOX3 RFX5 RIC8B RIMBP2 RLIG1 RMDN2 RNF166 RNF169 RORA RPH3AL RRAGC SAMD5 SBDS SCARB2 SCN5A SEMA3A SEMA6A SENP3 SH2B2 SH3BP5 SHANK2 SHROOM4 SIRT3 SKAP2 SKI SLC19A3 SLC24A2 SLC25A53 SLC2A4RG SLC5A3 SLC7A14 SLC9A6 SNX4 SOX1 SPINK8 SRD5A3 SREK1 SRSF1 ST6GAL2 STMN2 SUSD4 SYPL2 SYT11 TAFA1 TANC2 TAPT1 TBC1D12 TCF7 TENT4B TFAP2B TFRC TGFBR3 TGOLN2 THRB TM9SF3 TMEM108 TMEM151A TMEM170B TNIP3 TNMD TNPO1 TOMM70 TOX4 TRDMT1 TRIB2 TRIM56 TRIM66 TSHR TSHZ2 TSHZ3 TSPAN3 TUBB2B UBAP2L UBE2D3 UBE2R2 UHMK1 ULK2 USH1G USP31 UTP14C VAMP3 VTCN1 WDR17 WDR19 WDR31 WDR33 WDR36 WFDC6 YTHDC1 ZBTB11 ZDHHC2 ZDHHC21 ZEB1 ZEB2 ZFAND3 ZFP14 ZFX ZNF148 ZNF239 ZNF706

Column: 12882_2019_1512_MOESM8_ESM.xlsx-Target_Genes_of_hsa-miR-4709-3p-Unnamed_1
Caption: of hsa-miR-3607-3p and 24 of hsa-miR-4709-3p in the most relevant signaling pathways (Additional file **8**)  Data of validation of putative targets genes of selective miRNAs by qPCR. (XLSX 13 kb)
Genes (19): BPNT2 CCND1 EIF4B EIF4E FGF9 INPPL1 IRAK3 MAP3K1 PFKFB3 PIK3R1 PIP4K2B PLCB3 PPP2R2C RRAGC SCN5A SH2B2 TCF7 TFRC ULK2

Column: 12882_2019_1512_MOESM8_ESM.xlsx-Target_Genes_of_hsa-miR-3607-3p-Unnamed_1
Caption: of hsa-miR-3607-3p and 24 of hsa-miR-4709-3p in the most relevant signaling pathways (Additional file **8**)  Data of validation of putative targets genes of selective miRNAs by qPCR. (XLSX 13 kb)
Genes (51): ABL2 ADCY3 CBL CRKL DCC DPYSL2 EFNA3 EPHA3 EPHB2 EREG EZR FGF5 FGF9 GLUL GNA12 GNAI2 GNG12 GRIA2 GRK3 GRM3 HOMER1 ITGB3 ITGB8 MAP2K4 MYH9 MYL12A NFATC3 NFATC4 NRG1 NRG2 NRP1 PFN2 PIK3R1 PIK3R2 PLCB3 PLXNA2 PLXNC1 PPP1R12A PPP3CA PRKCB SHANK3 SLC38A1 SLC38A2 SLIT1 SOS1 SRGAP1 SSH2 TIAM1 UNC5C UNC5D VAV3
